Paper: PMC2655687
Gene lists read by software from the paper's tables and supplementary files (Rummagene). Names were converted to human gene symbols, whatever the organism studied; row order is not kept.

Column: gkn1085_nar-02339-w-2008-File019.xls-random_coordinates_hg18-gene_name
Caption: [Supplementary Data]
Genes (53): ADGRB3, AGPAT4, ANKRD44, ARCN1, ATXN1, BAGE, BCKDHB, C19orf47, CCDC33, CORO1C, DDX60, FAT3, GALNT2, GNG7, GPR158, HDAC4, HSF2BP, HSPH1, IFRD1, IFT52, INPP5A, INSR, IRAG1, KIF1C, KLHL23, KRT15, LDLRAD3, LHFPL3, LIPI, MEX3A, MTG2, MXRA7, MYOF, ODF2L, PARVA, PCNX2, PINX1, PLPP3, PNPO, PRR14L, PTPRG, RAD51D, RIN2, RNF185, SLC24A3, SLC38A3, SP110, STARD13, STPG1, TEX2, TMPRSS4, TRAPPC10, ZNF484

Column: gkn1085_nar-02339-w-2008-File018.txt--Gene_Symbol
Caption: [Supplementary Data]
Genes (598): ABCA7, ABCC2, ABHD2, ABI3BP, ACTG2, ADAM12, ADAR, ADGRB2, ADGRL1, AFF3, AFG2B, AGPAT4, AGR3, AGT, ALDH6A1, ALG10, AMACR, ANKH, ANLN, ANOS1, ANTXR1, ANTXR2, ANXA9, AP3B2, APBA2, APCDD1, APH1A, APLP1, APOBEC3G, APOL6, ARHGEF10, ARHGEF6, ARK2N, ARSF, ASAP1, ASB1, ASIC1, ASRGL1, ATP10D, AXL, B3GALNT1, B4GALT6, BAG2, BAMBI, BBOF1, BBS2, BCAR3, BCHE, BDKRB1, BDNF, BICD1, BMP4, BNIP3, BRCA2, BRF1, BRI3, BRI3BP, BRIP1, BTG2, BTN3A2, BYSL, C1QTNF1, CA11, CA12, CA4, CA8, CABCOCO1, CACFD1, CAPRIN2, CAVIN2, CAVIN3, CCN1, CCN2, CCND1, CD180, CD55, CD9, CDC42SE1, CDC45, CDC6, CDCA4, CDH11, CDH12, CDH13, CDK17, CDKL3, CDX4, CELSR2, CENPI, CEP83, CEP85L, CHKA, CHML, CHORDC1, CHRDL1, CHRM3, CKB, CLDN1, CLEC1A, CLEC7A, CLIP3, CLK2, CLMP, CLTRN, CMKLR2, COL13A1, COL1A2, COL21A1, COPS3, CORO1C, COTL1, CPQ, CPT1C, CREB3L4, CRELD1, CRYGS, CRYL1, CSAG1, CSF2, CTHRC1, CTNND2, CTSB, CTSK, CTSL, CTSV, CUL4B, CXCL10, CXCL14, CXCL2, CXCL8, CYFIP2, CYP24A1, DACH1, DAP, DAPK2, DBP, DDAH2, DDX21, DEPP1, DEPTOR, DHFR, DHRS1, DHRS2, DHRS9, DIAPH2, DLAT, DLL1, DNAAF4, DNAJC15, DNER, DOP1B, DPM3, DPP7, DPYSL3, DSP, DUSP4, DVL1, EDN1, EDNRB, EEA1, EEF1A2, EEF1E1, EFEMP1, EFNA1, EHD3, EHF, EIF3L, EMILIN2, EML2, EMP1, ENSA, ENTREP3, EPHA4, EPHA5, EPHB3, ETNK1, ETS1, ETS2, EVI2B, F3, FABP7, FAM110A, FAM184A, FAM20C, FANCF, FARP1, FBXO31, FBXO4, FGF12, FGFR1, FGFR3, FGFRL1, FJX1, FKBP10, FLI1, FNDC3B, FOXI1, FOXO1, FRMD5, FRZB, FSD1, FST, FSTL1, FUT8, FXYD3, FZD2, G0S2, GAGE1, GALNT14, GALNT17, GAN, GATA3, GATAD2B, GBP4, GCNT2, GDF15, GFPT2, GLYATL2, GMDS, GNB2, GNG7, GNPNAT1, GOLGA6A, GPD2, GPKOW, GPM6A, GPM6B, GPR107, GPR158, GPR162, GTF2I, GULP1, GUSB, H1-2, H2AC20, H2AC21, H2AC8, H2BC21, HBEGF, HDAC5, HDGF, HELLS, HEY1, HGD, HHAT, HID1, HIVEP1, HLA-A, HLA-F, HMGA2, HMGCS1, HMGN3, HMOX1, HOXD10, HOXD11, ICAM1, ID1, ID2, ID3, IDH3A, IDO1, IL13RA2, IL7, INHBA, IRS1, ITGA7, ITGBL1, JADE1, JAK2, KCNK1, KCNN4, KCNQ3, KCNS3, KDM4B, KLF10, KLHL13, KMT2E, LACTB, LAMB2, LARGE1, LBH, LBR, LCA5, LDLRAD4, LHPP, LIF, LIMA1, LIMK1, LIPG, LMBRD1, LMNA, LOXL4, LPAR2, LPXN, LRP8, LRRC17, LTAP1, LTBP4, MAB21L1, MAFB, MAGED4, MAP3K3, MAP3K4, MAP3K5, MAPT, MARCHF6, MASTL, MATN2, MCM4, MCM8, MDK, MEST, METTL25B, MICAL1, MKLN1, MLC1, MLPH, MME, MMP16, MMP2, MMP3, MOSPD3, MRAS, MRE11, MRPL24, MRPS21, MRPS30, MSRB2, MSTN, MTX1, MYC, N4BP1, NANOS1, NAXE, NCALD, NECTIN3, NEFL, NEIL1, NF2, NIPA1, NIPBL, NKX3-1, NMB, NME3, NME5, NMNAT3, NNT, NPAS3, NPAT, NRG1, NRP1, NSF, NTRK2, NUDT15, NUDT4, OFD1, OPHN1, OSBP, OSGEP, OSR2, OXCT1, PABPN1, PADI3, PANX1, PAOX, PAPSS2, PAQR6, PAWR, PBXIP1, PCDH20, PCDHB2, PCOLCE, PCYT1B, PDGFRA, PDGFRB, PDIA4, PDLIM3, PDZD2, PGF, PHLDA1, PHLDB1, PI15, PI4KB, PIGW, PIK3R3, PIPOX, PLAC8, PLAU, PLEKHB1, PLK2, PLPP3, PMF1, PML, PMVK, PNRC1, POLR1B, POLR1E, POLR3D, POLR3H, POPDC3, POSTN, POU3F2, PPARGC1A, PPIF, PPOX, PPP1R14C, PREP, PREX1, PRIM2, PRKAA1, PRKAA2, PRLR, PRSS23, PSG1, PSG5, PSG9, PSORS1C1, PSPH, PTGER4, PTGFR, PTN, PTPN1, PTPN11, PTPRB, PTPRF, PTPRR, PTPRZ1, PUM3, PXDC1, PYROXD2, QNG1, RAB26, RAD18, RAD54L, RAPGEF4, RASGRP1, RASIP1, RBL1, RDH5, RGS20, RHBDD2, RHOU, RIOK1, RIPK2, RIT1, RMI1, RNASET2, RND3, RNF112, ROPN1, ROR1, RPP25L, RPRM, RPS27, RPS3, RRAGD, RRS1, RSPH3, RTN1, RYR3, S100A10, S100A11, S100A4, S100A6, S100B, S1PR3, SAT1, SBNO1, SCG2, SCG5, SCRG1, SCUBE3, SDC2, SDHAF3, SDHAF4, SELENBP1, SELENOM, SELENOP, SEPTIN4, SERINC2, SERPINA3, SERPINA5, SERPINB8, SERPINE1, SERPINF1, SETDB1, SFRP1, SFXN4, SGK1, SH3YL1, SIPA1L2, SKIC8, SLC22A17, SLC22A4, SLC25A26, SLC25A51, SLC27A3, SLC29A4, SLC2A10, SLC2A5, SLC2A6, SLC35D1, SLC38A3, SLC40A1, SLC44A2, SLC9A5, SLCO4A1, SMAD3, SMAD6, SMARCD3, SMOX, SMPDL3B, SNCAIP, SNTB1, SOCS3, SOD2, SORD, SOX4, SPARCL1, SQLE, SREBF1, ST3GAL5, ST6GALNAC3, SV2A, SYNGR3, TAPBPL, TCEA2, TCF4, TCIM, TDRKH, TFRC, TGFB3, TGFBI, THBS1, THBS3, THEMIS2, TIMM8A, TIMP4, TLE2, TM4SF1, TM7SF2, TMC4, TMEM108, TMEM132A, TMEM47, TMEM97, TMPRSS5, TMSB4Y, TMTC1, TNFRSF10C, TNFRSF12A, TNFRSF21, TNNT1, TNS3, TOGARAM1, TOMM40, TP53, TPD52L1, TPM1, TRAF5, TRIB3, TRIM25, TRIM7, TRIO, TSC22D1, TSPAN15, TSPAN5, TTC33, TXLNG, TXNIP, TYR, UBQLN4, UCN, UHRF1, UPF3B, UPP1, UTP18, VEGFC, VIT, VPS45, VPS72, VSNL1, WDHD1, WDR12, ZBTB20, ZBTB26, ZC3H6, ZC3H8, ZDHHC21, ZEB1, ZNF154, ZNF17, ZNF385B, ZNF467, ZNF546, ZNF551, ZNF606, ZSCAN21

Column: gkn1085_nar-02339-w-2008-File014.xls-ChIP_sequences-gene_name
Caption: [Supplementary Data]
Genes (49): ADAMTSL1, ADD3, ARL6, ATP8B4, BABAM2, BAGE3, BNC2, CDKL2, CMSS1, CRACD, CXADR, CYFIP2, DNAH10, DOCK1, DZANK1, EBF1, ERBB4, FAM168A, FHIT, FRMD5, GOLGA4, HBE1, HS2ST1, IQCH, ITCH, JAK2, KAT6A, KCNIP4, KCNMA1, KMT2C, LRRC8C, MYO3B, NBPF20, NRG1, OR1J2, PCCA, PDSS2, PPARGC1A, RAMP1, RCL1, RORA, RSL24D1, SGCD, SLC35F1, TBC1D9, THSD4, TMEM108, TXNRD1, ZMYND8
